Source: Rummagene, which extracts columns of genes from supplementary tables. Genes are given as human symbols even where the study used another organism, and not in the table's order.

Genes (210): CALR, ANKRD54, SMIM10L2B, ICAM5, SMIM45, USP12, HOMER3, ZNF630, GPR173, ZNF814, STK26, FITM2, BRCC3, TPM1, CBX4, CAMKK2, TOX3, TINCR, QTGAL, CTXN2, ABR, CABLES2, CITED1, REPS2, JSRP1, TSPYL2, RYR1, GSE1, MTMR4, GRIN2D, CCL3, AMN, ANKRD27, MYO5B, SHISAL1, GPHN, ZFP1, P2RX6, SMARCA4, RPAP1, PSMC4, GLT1D1, MLX, NYNRIN, MGAT5B, HS3ST3B1, RBM11, SPIN3, AP1M1, MOV10L1, EML1, GSG1, SEL1L, KCNA5, FAIM2, SLC25A17, GRB2, L3MBTL1, HNRNPL, CDIPT, CA7, PPM1F, WSCD2, FAM180B, PNPO, RTBDN, RAC3, NF2, MCAT, SPATA7, IL34, YEATS4, UBL3, TMUB2, TEX30, SLC5A2, KLF16, KCNH6, CD276, TIMM29, GNPNAT1, OPA3, PARN, KCTD17, ELFN2, NOMO1, SAMD14, KANSL2, ZSCAN18, TOM1, R3HDM4, SUPT16H, RBM12, LDAF1, ACACA, NHS, MBTPS1, NPTN, RORA, KPNA3, CBX8, BTBD1, ABHD8, POLR1G, NHSL2, ZNF28, UPK1A, RHBDL1, CABP7, CDIP1, HACD3, KCNN1, SRP54, ZNF77, SV2B, GSS, KPNB1, ZNF526, ARHGAP20, ZNF878, SLC35G6, RASGRP1, TIAM1, DHRS11, LSM14B, GNG2, WDR44, MAP1A, VN1R1, GLS2, RAD23A, PPP2R1A, ATRX, ZNF473, TMEM145, NOL4, ADNP2, CHODL, SCN4B, TRHDE, SREBF2, HECTD4, GALC, RAB40C, TXNDC16, ZNF267, FAM156A, CEP170B, SKA3, NUP50, GDPGP1, VSTM2B, FAAH2, MIS18A, DSN1, MAST1, ATF7IP2, GATD3, CACNA1A, ZBTB25, UBE3B, ATP8A2, GLCE, KCNA1, CSNK1G1, CPLX3, ANKRD29, TPX2, LMTK3, SUGP2, GRIK1, NAA20, MAP3K14, MBD2, SLC25A14, ARL2BP, PPM1E, PHF20, SPINT2, ATP6AP1, C11orf68, TRAPPC6B, ZNF569, GPR179, HDIP1, REXO1, SENP8, HSD11B2, TUBG2, ALDH1A2, HSFX1, KCNAB3, MOAP1, CALCOCO1, EFTUD2, KISS1R, IQSEC3, CHM, KLHL13, TNPO2, NLGN2, ZFYVE1, KCNG1, ASB7, GPRASP3, CYB561, PDE1B, SYNJ1, SLC24A3, THOC5
Column: elife-70779-fig8-data2.xlsx-Raw_enrichment_results-Unnamed_997
Caption: of the adjusted p-value of each term. See also Figure 8—source data 1 and **Figure 8—source data 2**  Enrichment results of the genes in the consensus module (colored ‘turquoise’)

Genes (213): RPH3A, LBHD2, PPP1R1A, TLE6, TXNDC16, PSMC1, ZNF416, NF2, TOX2, PPM1E, MAP2K1, CA12, TUBG1, TNFRSF13C, ADAT1, HSDL1, NACC1, PRKACA, MMP24, SULT2B1, RAD23A, SPTB, GNAO1, TMEM132D, KLF16, RHBDL1, ZNF570, EPB41L1, RNF6, RASD2, KCTD13, RTBDN, GNPNAT1, MIS18A, TTLL12, URB1, LINGO3, EIF3L, KCNMB4, TBKBP1, TSGA10IP, JAG2, ERC1, CCR10, SIK2, NAP1L3, MAST1, GGNBP2, ULK3, ZNF468, TBC1D16, KCNA5, MAST3, ATXN7L3, PIF1, CCDC47, TLN2, TK1, DUT, RTL5, KCNC3, ARHGEF9, NAA20, ADAMTS5, GSK3A, KISS1R, STXBP6, CD276, ZGLP1, FASN, NHS, TTC8, PARP6, ST8SIA2, EFNB2, NMT1, C19orf12, CAPN12, SSTR3, RLIM, CLUL1, RTL6, C2CD4C, RASL11A, ZNF286A, PRR15L, MEGF8, RACGAP1, SCML2, KATNAL1, TM6SF1, EIF2S1, GRIN2B, GIT2, C1QTNF4, KCNJ14, PANX2, XKR7, NOMO1, GTSE1, TTPAL, THUMPD1, SART3, NETO2, PDXDC1, ZFP64, GID8, SMIM10L2A, CCDC157, INSYN1, TVP23A, BMP4, ZNF563, ZNF267, DDA1, TTC39C, ATXN7L3B, VAC14, SOCS7, RAB3D, CX3CL1, POLR2E, RAB2B, CATSPERG, ZNF329, MAPRE2, RIOX1, STEEP1, CABP7, RRAD, PORCN, DLEU7, CBX5, TMEM191C, CACNB3, PGK1, ZSCAN1, DEGS2, SLC35G6, POLR2A, RAB39B, PPP1R9B, HS6ST2, ZNF280B, TCF20, ZNF610, CRK, PTGES3, RNF34, KIF23, PDXP, TSPYL2, BCR, AIRE, DMWD, PROSER3, UBR7, GPR173, EPS15L1, SUGP2, INO80C, FBXO27, FBXO33, SCN2B, ACACA, EEF2K, CRHR1, SAFB, CIC, SLC5A3, CD99L2, RTN2, ELAVL3, CBARP, WDR44, TADA2A, ZNF546, ARMC6, PPIP5K1, BEX1, FLRT2, SS18L1, TDRD12, ZNF774, PIK3R2, MBD1, NRIP1, SRC, INSM2, ZXDB, PHF20, TIAM1, C16orf95, ALOX12B, EVPL, FGD1, CD27, MGRN1, ST13, WDR24, ACE, GDI1, ATP6V0D1, RORA, CSNK1G2, TP53TG3D, CRNKL1, FGF9, WDR7, VPS39, GPR176, TRIM37, TM2D3
Column: elife-70779-fig8-data2.xlsx-Raw_enrichment_results-Unnamed_998
Caption: of the adjusted p-value of each term. See also Figure 8—source data 1 and **Figure 8—source data 2**  Enrichment results of the genes in the consensus module (colored ‘turquoise’)

Genes (210): PDE4C, SYNJ1, PLPPR2, NEXMIF, HNRNPL, NOVA1, CBARP, HCN2, ADCYAP1, TMPRSS9, RNASEH2B, MTFMT, HEXIM1, GNAZ, GPX2, HERC1, COPS2, ASIC1, FITM2, ZCCHC12, VAMP1, NPHS1, MAGED2, FBXL16, EIF5, LRFN5, CALB2, IQSEC2, PDE1B, TDP1, CPAP, CSNK1G2, NKRF, CSNK1D, ZNF106, ELFN2, LRRC55, GDPD1, TPM1, CNFN, SEC14L6, RUNDC3A, SPATA7, ECSIT, ZSCAN18, AMFR, SLC35E1, FAM133A, UNC45A, CERK, INSM1, ATP2A2, URB1, CKMT1B, ZWILCH, UBE2L5, SLC9A6, GPR137C, INSYN1, FOXRED2, HRH3, TLE5, LRRC49, MPPED1, CCNE1, WARS1, ESYT1, CNTNAP1, GLYR1, SPHK2, PRIM1, CFAP61, VAT1L, TOX4, CABYR, CES4A, ZNF154, FBXO31, SENP3, PGS1, NALF1, EIF3L, BLCAP, ARHGDIG, RILP, STOML1, SCN4A, LMTK3, CDKN3, LRP3, SLC7A1, CABP7, FARSA, BAIAP2L2, NEDD4L, POLR2A, XYLT2, RRP7A, NUP50, EPB41L1, TP53TG3D, MAP3K10, FAM174B, LRFN1, SGSH, CDK8, HES7, GABRQ, WDR7, RND1, RWDD2B, DOC2A, SLC2A11, DHRS11, CDR2, RSPH14, ARHGEF9, RANGAP1, EFNA2, CDKL5, ZNF845, TTC19, POLR2E, PDXDC1, TM9SF4, RRN3, EIF2AK4, DENND6B, FBXW9, MYPOP, PJA1, DPF1, GALR2, FDXACB1, UNC79, NACC1, OPA3, ADAD2, BMP4, ZC3H12B, TLN2, REXO5, HSD11B1L, EPOP, CD27, PKIG, H4C16, TMEM229B, KCNC2, CITED1, BORCS8, CALM1, CHRNA4, CHODL, KCNH6, ITFG1, DLGAP4, SVOP, RALGAPA1, RIMBP2, ENDOV, ACOT4, ERVK3-1, SPAG4, IER2, MAP1S, EIF1AD, PAFAH1B3, DOK5, BTBD2, TUBG2, PTPRR, RMI2, RAI2, ZNF711, UBL4A, CTCF, RNF215, GGN, GARIN5A, WNT5B, VPS35, TBC1D25, SLC43A2, SEPTIN3, WDR24, KCNE2, ARMC6, TMLHE, DTX1, SLC1A6, SLC39A6, RAB3A, RPP25, GPC3, CIC, ZSCAN2, KDM2B, SPPL2C, TRIM37, CFAP410, TADA2A, CELF6, SOCS7, MRPL10, FDX2, NUDT14, NFE2L1, CIAPIN1, MPZL3
Column: elife-70779-fig8-data2.xlsx-Raw_enrichment_results-Unnamed_999
Caption: of the adjusted p-value of each term. See also Figure 8—source data 1 and **Figure 8—source data 2**  Enrichment results of the genes in the consensus module (colored ‘turquoise’)

Genes (215): ZNF592, SEPTIN6, SLC9A5, RTN4RL2, CDKN2D, SMG8, SLC35A2, POLRMT, TRMT61A, PACSIN2, THAP10, KCNK15, UBL3, EFNA2, PHLPP2, TLCD3B, PNMA1, FHL1, KCNN1, CDYL2, HPRT1, FXR2, MMP17, MAGED2, PJA1, CST6, PIANP, TTC7B, PVALB, PGAP6, NHSL2, NDRG3, CACNA1G, NAPB, SSBP4, UBE2Z, RBM12, EPOP, OSBPL8, SLC35E4, LDAF1, INTS6, DSN1, BMERB1, AP3D1, ST8SIA3, SBF1, STEEP1, TAC3, CCDC47, CDKL5, CARMIL2, TIMP2, ZNF329, LIG4, CCR10, MYADM, CENPV, RAB15, BTBD6, HAUS2, NPTX1, FBXO27, GRIK1, ZNF69, TAF4B, ALKBH6, TTC36, SPINT2, RCCD1, NOVA2, IER2, IRGQ, LONP1, SULT4A1, ZNF584, PDCD7, SYNJ1, TTC12, GNG13, OTUB2, FBXL16, NBR1, SIM2, KCNJ4, PPP1R1A, TNPO2, PHKB, BMP4, BRMS1L, WDR25, TPM1, FGD1, HDIP1, PRC1, GCH1, NUDT21, G6PD, TBC1D22A, SPRY3, SPRED3, ARIH1, HS3ST2, PDXP, NAP1L2, NACC1, FKBP11, CCDC157, SNN, RAD23A, HERC1, USP51, EEF1A2, DUSP14, CDKN3, PSMC1, PRR19, INSM1, VAMP1, PNMA3, C20orf203, DLGAP4, GNAZ, H2AJ, POLR2C, CACNA1A, WFDC1, RNF157, DNAJC28, FBXL14, AMER1, DBP, AURKA, SP6, RILP, FAM171A2, LRRC37A, PRKCG, SLC26A11, LASP1, TEF, GTSE1, BCO2, BUB1B, TTC8, YPEL2, SULT2B1, ACACA, PPTC7, VPS35, FOXK2, LRRC28, DIRAS1, REM2, ZNF587B, CHM, GALK2, ASPDH, CKMT1A, ELAVL3, PCDH19, CACNG4, HEXIM2, NCAN, STOML1, SLC16A8, RPA1, RNF41, CBARP, JPH3, HEMK2, PWWP3A, SLC25A42, HSPH1, TSHZ3, GID8, WASF3, DMWD, SMARCD1, ISLR2, YWHAH, COCH, NAGPA, CABIN1, MDGA2, TCF20, ARG2, UBE3B, ACTR5, SUMO3, SENP3, PAFAH1B3, CELF5, RRN3, VAMP2, BTBD2, CSNK1G1, MED26, PPEF1, MOCOS, GPI, GRP, TMEM266, ZCCHC18, AAGAB, ATP8A2, TIMM50, DDX54, TTC9B, PGK1, FAABTP, AKAIN1, BCR, AKAP8, RHOF
Column: elife-70779-fig8-data2.xlsx-Raw_enrichment_results-Unnamed_1000
Caption: of the adjusted p-value of each term. See also Figure 8—source data 1 and **Figure 8—source data 2**  Enrichment results of the genes in the consensus module (colored ‘turquoise’)

Genes (214): LRRC37A2, TRO, TTLL12, LMAN1L, IER2, NKRF, SLC2A11, WDHD1, MAGED2, PIM2, PPP5C, SYT1, ISLR2, KCNJ4, SHANK3, PNPO, ALG1, GART, FZR1, LARGE1, YPEL4, CSTF1, REXO1, OSBP2, SMIM10L2A, PRPSAP1, BEGAIN, RPTOR, GAL3ST3, NACC1, DSN1, JSRP1, RPA1, RLIM, PIF1, NETO2, ADORA2A, NPTX1, LASP1NB, THOP1, TMEM145, STRN3, PNPLA5, ARF3, SYNDIG1, DUSP3, ZNF821, ANKRD52, CA10, TDP1, CACNG1, DLGAP4, BCR, DHX40, WBP11, CAPN12, HACD3, KATNB1, ZW10, PDHA1, NALF2, MAPK3, MYO16, SPHK2, TM6SF2, RADX, PLD3, MAP1LC3A, TBC1D3L, ELL, REX1BD, CA11, TAFA5, CRYM, NR2E3, CARM1, PTMS, LYSMD4, CALM1, RTN4RL1, RAB11FIP3, TMEM38A, MCAT, TNFRSF11A, ZNF132, CANT1, RBM23, ULK1, KCNN4, RWDD2B, ZNF814, CA12, ZSWIM4, KCTD17, DESI1, PRR19, PIP4K2B, TADA2A, GPHN, TRHDE, PEAK1, JOSD1, AP3D1, MOSPD1, CHRNA4, GIT2, NEDD4L, KATNAL1, DNAJC5, NAP1L3, FGF13, GNG13, CSNK1G1, GCAT, USP10, GPR12, LRFN1, CACNA1A, ZNF410, FXR2, PRKCG, RAB40B, PHOSPHO1, MAST3, B3GLCT, IFFO1, BCL7A, ZNF711, TMEM25, TRMT2B, ADARB1, RTL5, EPB41L3, RPS6KA5, DNAAF2, IFNAR1, CLIP3, KLF16, LRRC4B, LETMD1, PPP1R16B, ACTN1, ZNF544, UBQLN2, CRIP2, CCNDBP1, OGFOD1, C15orf61, ATP2B3, IKBKG, DYRK1A, ASB12, CERK, TIAM1, PRKACA, GH1, CUX2, BECN1, DHPS, GCH1, LONP2, USP31, MYPOP, TTC12, DBF4B, RNF6, ZFY, FARSA, ABCC1, TPSB2, BAG5, RNF113A, EFNB3, FGF22, GDPD1, SELENOV, SEC23A, DTWD1, NCAN, WIZ, RIMS4, SH3KBP1, LRTM2, WDR76, PRC1, ZNF287, CDH2, MBOAT7, NNAT, ORC6, NAB2, ATP7B, BBS4, FHOD3, RNF215, LRRC36, FMNL1, APC2, KLHDC4, MLLT1, CENPN, ALPK3, ZNF653, NAPB, NDRG3, RITA1, CATSPERG, DDX24, PDCD2L, TXNDC11, ANKRD27, NDEL1, PARD6A, VPS33B
Column: elife-70779-fig8-data2.xlsx-Raw_enrichment_results-Unnamed_1001
Caption: of the adjusted p-value of each term. See also Figure 8—source data 1 and **Figure 8—source data 2**  Enrichment results of the genes in the consensus module (colored ‘turquoise’)

Genes (214): AP4S1, CACNB1, EIF2S1, GPR68, ZXDB, CCT8, SIN3B, METTL22, ZNF48, FXYD7, USP12, CDK8, ZNF529, YWHAB, CTU2, NXPH4, MYH10, CS, FAM209B, CBX8, TMEM145, ECSIT, PALM3, FBXW9, TMEM59L, SV2B, MFSD12, ELFN2, ZNF324B, KCNAB3, KLF16, SCN4A, FBXO34, PUS1, DLK1, TMPRSS9, PNMA8A, FKBP4, DIAPH2, ALG11, GFOD2, TRIM69, NPTXR, ZNF57, B3GNT4, KIAA0513, LASP1, KLHDC2, GALR3, PSMC1, RNF152, RASD2, DUSP14, HERC1, ARL17A, CACNA1A, MTFMT, SLC25A41, WNT10B, MAP2K1, TRAPPC6B, UBE2I, USB1, ZSCAN29, NOMO3, NNAT, TNFRSF13C, CITED1, JOSD1, REX1BD, CELF4, APMAP, PIF1, RTL8B, OTUD5, GABPB1, FAM161B, MEGF8, DKC1, CACNA1H, SF3B2, TRO, ITFG1, EFNB3, CDH7, PPP1R13B, PARVB, LINGO3, SENP8, YPEL2, ZC3H7A, SACK1D, ATXN7L3B, RERG, GGT7, CCDC144A, TMEM35A, PALM, B4GALT6, CSRNP2, BRAP, WDHD1, CERS3, UBE2O, ADGRL1, PIGT, TDRD12, TTI1, PIANP, SH3KBP1, PYGB, TBCD, ZNF441, PPP4R4, LIN7A, BLCAP, USP51, DISP2, HUNK, FAM133A, EEF2K, CDH24, FUT1, RPTOR, SLC5A3, PCBP3, DSN1, RAB40C, ZSWIM4, ADORA2A, NETO2, LDOC1, BAIAP2, CSNK1G2, TTC7B, LINGO1, TEDC1, VPREB3, TBC1D22A, MAP2K5, ZC4H2, PSMD7, SEC14L6, TOM1L1, TTLL12, SEPTIN6, ZSCAN1, EIF1AX, VPS33B, PIK3R2, ZNF512B, UPB1, SOCS7, MPPED1, ALG12, GALNT16, DNAJC28, INPP5J, GART, HCN4, HIPK4, DYRK1B, TMEM200C, YIPF2, HNRNPL, YJEFN3, ZSCAN22, MPP2, RHOXF1, ADAM11, CLP1, CLTC, NOVA2, UBE2L5, KCNQ2, NXPH3, HSD11B2, ATP2A2, NEXMIF, N4BP1, CX3CL1, PTGES3L, ZW10, KL, DPH1, CYP1A1, P3H3, CACNG8, MAP3K14, AP1M1, PLK5, SHANK1, ZNF222, DBP, NFE2L1, NTRK3, IRS2, PRPS1, C11orf71, PSMD12, EARS2, SELENOV, RAD23A, ARCN1, NLGN4X, ULK3, PNCK, GGN, PRDM15, CDH13, LENG9, CACNA1C, PLBD2, DLG3
Column: elife-70779-fig8-data2.xlsx-Raw_enrichment_results-Unnamed_1002
Caption: of the adjusted p-value of each term. See also Figure 8—source data 1 and **Figure 8—source data 2**  Enrichment results of the genes in the consensus module (colored ‘turquoise’)

Genes (215): PCDH19, R3HDM2, PRKACA, NRIP2, SMIM45, FBXO34, NECAB2, LRRC37A3, ZDHHC15, CACNB1, MEGF8, CSNK1G1, SLC35F4, RTL6, CNKSR2, LMAN1L, SLC1A6, EFTUD2, ENTPD6, TUNAR, KPNA2, THAP11, MPP1, EEF1A2, AR, KCNC2, ARK2N, SGSM1, GLG1, SPTBN4, CHD3, ZNF180, WFDC2, FAM219B, FAAP24, FKBP4, BAHD1, YWHAH, TMEM59L, GART, RTL8C, ZNF329, CHAF1B, ARHGDIA, SV2B, DUOX2, RHOXF1, PDXP, SPRED3, TMEM229B, SKOR1, CBX4, ZNF584, C11orf71, BTBD2, PTPRT, NANP, GSS, MISP, MBOAT7, POU6F1, COX11, PACS1, CSNK1G2, UBFD1, EPS15L1, ZDHHC5, ZMYM3, AMER1, TMPRSS9, SPRING1, POLR2C, DYRK1B, ATP6V0D1, CNFN, DDX3Y, MAGEH1, SLC5A3, MMP15, SRP54, RTL1, SRC, SLC39A9, RASL11A, CKAP2, MAP7D2, NBEA, VCPKMT, TIMM8A, NNAT, HAPSTR1, TMEM184B, FBXO33, ZSWIM4, FAM117A, UPB1, TNFRSF11A, CLTC, GNB3, PDCD7, ZNF382, CADM1, UPK1A, CRHR1, PLD6, TDRD9, PPP1R16B, PBX4, SLITRK4, NIPA2, SGSM2, EPOP, TUBGCP4, BAIAP2, UBE2Z, SLC2A11, DDX6, PNMA8B, KCND1, SYNJ1, PABPC1L2B, ZWILCH, ASB7, ZNF77, GALNT9, DMXL2, KLK7, PALM3, WNT3, FBXL20, LPIN2, SPRYD4, ZNF689, CBLN1, XIAP, VAT1, TNPO2, HSPH1, MOV10L1, RAB3A, ZNF441, PIP5K1C, PPFIA2, ARHGEF7, CRTC1, PSMC4, VPS33A, TBC1D3L, GAREM1, RDH13, COL6A1, HECTD4, TIMM29, TULP2, RCVRN, TTI1, G6PC3, CA11, STS, PISD, CALM1, CDT1, ANAPC7, COQ6, MPPED1, SAMD10, NPTN, MIP, SLC25A23, PTPRO, RAE1, RINL, DNAL4, PTPRM, DET1, CBX6, PTRH2, URB1, IGFL4, BAIAP3, TMX3, UBE2I, ITFG1, TFF3, FOXRED2, POLR3E, IDH3A, OCEL1, ST8SIA2, RHBDL1, PTMS, CILP2, SULT4A1, GSE1, TRPC5, PHKB, ZNF878, RPS6KA5, KLF16, DDN, GNG7, SETBP1, TAFA5, CELF6, RSL1D1, AFF2, WASF3, ALOX12B, PDZD4, KCNS1, SLC7A8, CCDC88C, UBQLN2, CYGB, ZNF324
Column: elife-70779-fig8-data2.xlsx-Raw_enrichment_results-Unnamed_1003
Caption: of the adjusted p-value of each term. See also Figure 8—source data 1 and **Figure 8—source data 2**  Enrichment results of the genes in the consensus module (colored ‘turquoise’)

Genes (215): NUP50, RAB12, ZC4H2, DOK4, SCO1, PALM3, CCDC32, GRIPAP1, GLS2, GPR12, TM2D3, PGAP3, KLC2, NPIPA7, KCNAB3, POLE, LCTL, SYNJ1, N4BP1, SPIN3, GPR162, PPP1R3E, HACD3, NMT1, ZNF544, PRR14L, PVALEF, RNFT2, EGLN2, HDAC5, PABPC1L2A, FUT1, LRFN5, TRMT2B, HES7, PLEKHA5, ZNF93, CABIN1, ZNF335, WDR44, ASXL3, CHAF1B, ARMH4, WDR24, UNKL, GRIA3, B3GLCT, GRIN2A, RPH3A, ITGA3, CFAP119, TBC1D16, CBFA2T3, SLC35E1, MNT, BTBD18, RYR1, ACOT9, PROSER3, TRIP11, LENG9, TMSB4Y, ARIH1, AFG2B, XKR7, PHLDB3, EDC4, NNAT, ZBTB45, SOCS7, TUBB4A, USP5, ASPG, TUBGCP5, PDE4C, DNAJA4, MAST1, ZNF69, SLC38A8, LHB, GART, CDH7, PHOSPHO1, NHSL2, HOMER3, FAM174B, ADGRL1, PAFAH1B1, NPTXR, FBXO27, RHEBL1, BAIAP3, GNG7, C16orf95, PVALB, DENND6B, LARGE1, SHROOM2, CNFN, AKAP8, RPRML, STMN3, ALG12, DOK6, GRK3, GALR3, TLE6, ARK2C, HLCS, KCNJ4, RPP25, ITFG2, CFAP20, PNMA8B, CSNK1G2, LYSMD2, ULK3, CD276, ZPR1, ARG2, TP53BP1, CARMIL2, MAGEE2, SMIM10L2A, CDKL1, PTRH2, MAFG, HSP90AA1, GLA, CA4, AP3D1, PIP4K2B, PLEKHD1, ARSG, LONP2, USP51, CADM1, FLT3, ZNF563, ZNF554, LINGO3, CDR2, SPPL2C, PPP1R12C, SEPTIN3, MAB21L1, SLC32A1, ZNF780A, SMARCA4, SLC37A1, NBR1, ZNF567, KLHL26, ABHD8, HLF, SPRYD4, OSBPL8, GPR68, OPRL1, SLC35F4, ST8SIA2, ARK2N, PLPPR3, AFF2, CBX7, TMEM185A, PYGB, TTC7B, SRSF6, ATCAY, VSTM2L, BRCC3, EPB41L3, GPN3, RHNO1, ZNF132, CALM3, DCAF12L2, DIRAS1, PSMC4, SLC6A15, MTFMT, JMJD6, PNPLA5, UPK2, EIF1AX, INSM2, GSPT1, ARMCX1, PJA1, FTCD, INHBC, GPATCH1, HEATR3, KLK10, SLC4A8, MMP24OS, DENR, SOX1, C14orf132, DCTN5, SUGT1, ZNRF1, PVR, WFDC2, PBX4, PMEPA1, DNASE1L1, CACNG5, PRKACA, FLCN, LIN52, SLC5A3, MESP1, SACK1D
Column: elife-70779-fig8-data2.xlsx-Raw_enrichment_results-Unnamed_1004
Caption: of the adjusted p-value of each term. See also Figure 8—source data 1 and **Figure 8—source data 2**  Enrichment results of the genes in the consensus module (colored ‘turquoise’)

Genes (216): CBX6, KATNB1, FAM219B, PNPLA3, ARMCX2, HROB, FXYD2, DOK6, ZNF57, ZNF14, IGLON5, CRTC1, CNMD, LASP1, TTC3, CCDC177, APPBP2, SGSH, FRY, COG1, HS3ST2, SYNGR1, NOTUM, NALF2, GLCE, ARHGAP28, GSKIP, RPUSD2, F7, SLC30A4, BTBD2, ADAT1, CAMKK1, WIPF2, FOXRED2, KCNE2, PARVB, BORCS8, PDK2, NRIP2, DACT1, SLC37A4, ACBD4, ZCCHC12, SLC9A6, VAMP2, PRKACA, SLC22A17, CACNG1, STX1B, IFNAR1, CRABP1, TMEM35A, XIAP, MESP2, NPIPA9, ZNF829, LRFN1, FAM174B, CALM3, MBTPS1, CAPN12, EIF2S3, TMEM179, MAPRE2, RAB39B, MAP1A, PTGES3, NLRP2, MED26, LGMN, RAI1, WIZ, DTX1, NDN, KIF3B, LOC102724200, PARD6A, ACTR5, MTUS2, INHBE, DIRAS1, TOP1, ARK2C, FBXL16, CNKSR2, EPOP, SPIN2B, HDHD2, LHB, SSBP4, ADPRM, DCLK1, SCAMP5, TRAF3, NAP1L2, RAP1GAP2, ARL4D, ZPR1, ZNF324B, FARSA, SYT5, TOMM40, THOP1, MMP24, L3MBTL1, SYNDIG1L, EEF2, ACOT8, PHLDB3, DEPDC5, PDCD7, MAP2K1, FIGNL2, SEZ6L, TMOD2, ATL1, TUBA1B, FBXO31, NLGN4Y, ENO2, MAP3K10, TSPAN19, RPS6KA5, CLCN7, TMEM184B, TNFSF9, ARHGDIG, JSRP1, C15orf61, SGSM1, ABCB9, NPHS1, RTTN, NXPH3, CDH22, PKNOX1, ZNF575, GDI1, BBS4, ALOX12B, IL17RA, ATF7IP2, GINS1, ERVK3-1, NPEPPS, MMD, AR, CD99L2, INSYN1, ZFP91, CA4, WDR45, CSNK2A2, UNKL, CERK, GTPBP3, AKAP8, HCCS, CMAS, SPC24, PGAM5, CNIH2, MFSD11, TSPAN9, JOSD1, DHPS, ADGRL1, RDH11, KISS1R, FAM216A, LYSMD4, GNAS, P3H3, ARMH4, ZNF878, PANX2, GCAT, DDX28, CBLN1, GNA11, HSFX1, CYP2A6, HRK, SBF1, PITPNB, ACVR1B, ARMCX1, SSTR1, ZCCHC3, PSMD3, SMARCA1, GLS2, N4BP1, ZNF66, RALBP1, SYT1, DNAJC5, PRKCB, MDGA2, MAGEE1, TCF20, ZNF780A, SIM2, TTI1, RTL5, WDR88, MAPT, RPGRIP1L, USP12, ZNF778, DACT3, C19orf73, SHISA9, FSCN2, CCDC88C
Column: elife-70779-fig8-data2.xlsx-Raw_enrichment_results-Unnamed_1005
Caption: of the adjusted p-value of each term. See also Figure 8—source data 1 and **Figure 8—source data 2**  Enrichment results of the genes in the consensus module (colored ‘turquoise’)

Genes (213): JOSD1, TP53RK, KPNB1, NRSN2, TMLHE, DUT, SPOP, CEP170B, PITPNM2, MCOLN1, UTP14A, PPP1R16B, AP3D1, CALR, RAB3D, JPH3, TMEM38A, ZSWIM3, CERS3, INO80C, CCDC86, CHAF1B, GRK3, TMUB2, CBARP, ZNF563, FBXW9, PIP4K2B, SNURF, NECAB3, CDC6, NALF2, FXYD6, HEXIM2, TAMALIN, AMN, RAB37, RDH13, XRCC1, PRRG3, BEX5, MAPK8IP2, KIRREL2, STRN4, PRPH, HCN4, ARHGAP44, DACT1, CHIC1, WIZ, TOX3, STOML1, CDYL2, GNB3, NIN, PPTC7, ARMCX2, P2RX5, SLC25A17, KL, DUSP3, DDX54, DLG3, MAPK8IP3, PVALB, B4GAT1, CTIF, ZNF575, ZNF711, ACOT9, CHGA, RAPGEFL1, RBM11, SAMM50, RTTN, THAP11, CBX7, ARHGEF9, ST8SIA5, FXYD2, GDPGP1, ZBTB7A, PACSIN2, RPP25, NOG, LRP3, ARSG, LASP1NB, HLCS, TMEM185A, SEC23A, RASL11A, AP1G2, HAS1, PTPRT, PCDH8, ZNF668, USP31, DYRK1A, ZNF324, PRIM1, MGAT5B, ZNF584, SLC7A1, ESRP2, CCDC88C, MARS1, DAAM1, MAP3K10, LIN7A, FTO, CES5A, MAP2K5, TEKT5, APPBP2, HACD3, TAFA5, ZNF585A, ANKRD54, NANP, ZNF554, TTC9B, CPNE7, SOHLH2, SLC32A1, DACT3, TM6SF2, VAPA, ANKLE2, AP1M1, HOMER3, BCAS3, ZWILCH, BRSK1, LEO1, ALOXE3, DGCR6, FBXW8, SLC8A3, HSDL1, ACVR1B, CLCN7, UQCC1, ADPRHL1, ST8SIA1, SEPTIN6, PTPRM, RHNO1, CACNG3, DNAAF2, UNC13A, UBL4A, GNG13, PABPC1L2B, ZNF77, TOX2, MMP15, ELL, PFAS, TOM1L2, ZNF430, CLPTM1, MAGIX, YWHAH, EDN3, AKAP8, XBP1, SLC26A11, TIMM50, PTGES3, THOP1, PPIP5K1, HNRNPL, CBLN2, LRRC28, GINS3, RAC3, ADGRL1, PRMT8, ZNF512B, KIF23, VRK1, DNAJC28, PPFIA3, RAD51, TRIP11, LTBP2, HYOU1, CHRNA5, MSL3, ACTR5, KITLG, ZFR2, SAMD14, NPTXR, ARL17A, MAFG, ZNF556, U2AF1, PGAP6, PARN, ATP2A3, FBXO22, LIN7B, CYP2A7, MN1, CLSTN3, LANCL3, GLA, DCAF12L2, TMPRSS9, RTL6, RDH12
Column: elife-70779-fig8-data2.xlsx-Raw_enrichment_results-Unnamed_1006
Caption: of the adjusted p-value of each term. See also Figure 8—source data 1 and **Figure 8—source data 2**  Enrichment results of the genes in the consensus module (colored ‘turquoise’)

Genes (215): DGKE, PPFIA2, GCAT, AMER1, ZNF132, TRIB3, USP5, VAMP2, NUDT4, AKAP8, CAMKK1, TVP23A, SMARCA1, NPTN, AP1M1, NR2E3, CYB561, TMEM59L, SCN4B, ZNF774, KAT7, SSTR2, EIF2S3, PPP1R16B, NUP50, GART, AHNAK2, HLCS, ADAM21, UBE2G1, TRAPPC6B, DGCR2, SLC25A14, DAAM1, VPS11, ZP1, CAMSAP3, DCUN1D2, EDC4, JKAMP, KLHDC4, EPS8L1, SLC17A7, CENPN, GABRQ, ZBTB45, LCTL, ALG12, TOP1, MAPK8IP3, EFNA2, SLC7A6, ADAD2, TK1, RFPL2, FXYD6, PDXK, TSPAN9, LSM14B, LGMN, KCNN1, GNG7, LINGO3, ZNF493, TTLL1, HAP1, DYM, TRIM72, CBLN2, PNMA3, NBEA, TMEM266, COX10, SAMD10, NOTUM, DUS1L, NSF, ENDOV, ABHD12B, MPHOSPH8, B9D2, GDE1, CHRNA3, ATCAY, CUX2, RAD23A, GCHFR, RBM12, SKOR1, SEZ6L, L3MBTL1, KCNN4, SHISAL1, FBXO27, TLE6, UPF3B, MAP1LC3A, KLHDC2, ZMYM3, MOCOS, ARMCX5, SIN3B, TAC3, SUGP2, ACYP1, GABRB3, ZNF569, NR4A1, KREMEN1, TIMM8A, SLC29A2, NRIP1, DYRK1A, SLC16A2, PABPC1L2A, PIGQ, ASB12, ZNF714, ASB7, WIPF2, ISLR2, CD163L1, PRDM15, PLD3, XRCC1, GNAO1, MTCL1, ZNF57, B3GALT5, TLK2, NPTXR, JPH4, ACTN1, CCNP, LBHD2, EARS2, LASP1, FAHD1, PRIM1, SPATS2, LYSMD4, FSD1, NPAS1, EPS15L1, NETO1, C2CD5, PPP1R9B, MCTS2, SLC12A5, YJEFN3, CKMT1B, BCL11B, MOAP1, WIZ, ST13, ACTR5, FBXW9, TNPO2, PPP2R1A, ARMCX1, SCAMP5, C19orf73, TBKBP1, GDAP1L1, SPRY3, HS3ST4, NPIPA2, MPP1, SYNGR1, GPI, UBL3, PITPNB, PCDH20, CCNA1, TAMALIN, RITA1, NAPG, XK, FADS6, FLT3, FANCA, CCND2, MPP2, EIF3L, SHANK3, ATXN7L3, MAP2K1, TRIP11, GID4, AAGAB, COPS2, ZNF77, PTGIS, SBNO1, HDHD2, PPP1R37, LRFN3, UBE2S, PLXDC1, RANGRF, SDR9C7, MAPK6, TESC, KIF5A, EID2B, FRMPD4, CBX7, RPGRIP1L, NDRG4, PPP1R3F, CFAP20, MAP3K14, FKRP, CACNA1H, PLPPR2
Column: elife-70779-fig8-data2.xlsx-Raw_enrichment_results-Unnamed_1007
Caption: of the adjusted p-value of each term. See also Figure 8—source data 1 and **Figure 8—source data 2**  Enrichment results of the genes in the consensus module (colored ‘turquoise’)

Genes (213): CHODL, SLC2A14, BABAM1, TNPO2, TMPRSS9, BRCC3, EPB41L1, ZNF77, PLCXD1, JAG2, MYO5B, MAST3, SLC25A14, LASP1NB, GOT2, WIZ, KLHL1, RTL5, UBR7, LARGE1, CHGA, NR4A1, XK, CBX6, SLC25A15, SOHLH2, TLE5, TM2D3, TAC3, GALNT16, LRFN1, TLE6, PIP4K2C, TPSB2, SPTBN4, SPIRE2, ATP1A3, DTWD1, CERS3, VCPKMT, SLC37A1, PRPS2, PFAS, UNC45A, GNAL, DYRK1A, BCL2L10, CTU2, MGAT3, CRHR1, TMEM255A, GAS6, PEAK1, FASN, UBFD1, SLC7A1, SLC17A7, KLHL26, ACE, TRIM9, KCNH3, SYNGR1, ESRRB, RASGRF1, ZNF493, ZNF181, FBXO21, NOMO1, PRR36, ARMCX3, ZNF570, PSPC1, BRAP, AAGAB, SLC6A15, PNMA6A, NPAS1, KATNAL1, SCN4B, CSNK2A2, ITGA3, WNT3, CDH13, PGS1, BBC3, DIRAS1, ANKRD54, HS3ST3B1, AMFR, TM9SF4, CILP2, FBXO33, PTPRT, ZFY, MRPL10, KCTD2, CERK, PCP4, RHOV, MOV10L1, NAB2, SDR9C7, THUMPD1, SYNE4, ASB12, GSG1L, SCN2B, ACLY, KCNJ6, TCEA2, CARMIL3, DDX55, GGT7, PLD3, JKAMP, PRPF19, GATD3, PRMT8, ZNF91, GPRASP2, ARMC6, MPPED1, GABRA5, CHAF1B, NKPD1, ZNF324B, CYP46A1, RAB40C, NPTX1, KRT86, CTIF, CDC6, WFDC1, RASL10A, NUDT21, GDAP1L1, ZNF222, FAHD1, SLC16A8, PYDC1, PRMT7, CSNK2A1, USP27X, NDEL1, CELF6, MED6, DYRK1B, LGMN, NAP1L2, CKMT1A, ZC3H7B, XYLT2, RALBP1, NONO, SPNS2, ENO2, MRPL42, DRG2, RTN1, ZC4H2, EPS15L1, RLIM, RTBDN, KREMEN1, CACNB1, MN1, G6PC3, PLBD2, ZWILCH, AP1M1, SLC35E1, ZNF628, C15orf61, RMI2, UBXN6, ZNF610, TSPAN7, SPATA2, PPP1R12C, FTO, AKAP1, SEPTIN5, SYT4, SIRAL2, FITM2, DUS1L, HS6ST2, GID8, ATP2A3, ZNF653, DDX28, CYP1A1, PTGR3, CD276, TMEM266, SYNGR3, BCAT1, COG1, IER2, TIGAR, APC2, SACK1D, SCAF1, PPP1R16B, CDH22, EIF5, RUNDC3A, EEF2, PNMA3, NPAS4, TMSB15A, ZCCHC3, DPAGT1
Column: elife-70779-fig8-data2.xlsx-Raw_enrichment_results-Unnamed_1008
Caption: of the adjusted p-value of each term. See also Figure 8—source data 1 and **Figure 8—source data 2**  Enrichment results of the genes in the consensus module (colored ‘turquoise’)

Genes (208): MYO15A, DLGAP4, NCAM2, CREB3L3, NUDT21, EML1, TOP1, ECSIT, SLC25A42, PBX4, CHMP1B, RAB37, CHIC1, CENPV, ASMTL, UBE2I, TCF25, FASN, CCDC106, NTHL1, IGSF5, KRT81, CRTC1, PRPF40B, NEFH, UBL3, GNA11, RBP5, PNMA6F, PKIG, NOS1, KIF3B, SAMD14, TM2D3, XBP1, PDXDC1, SLC37A1, KCNH6, GPRASP3, TEF, CHAMP1, NUDT10, LTBP4, MPZL3, ARHGEF25, FITM2, TMSB15A, L3MBTL1, JPT1, DNAJA4, CITED1, INSYN1, WDR24, RANGRF, EPS15L1, KRAS, CBX7, ABHD8, NUDT14, PARP11, PALM3, JOSD1, PLK5, GABRG3, PABIR2, SRXN1, KRT86, VPS18, ARHGDIG, GSS, FBXL20, BEX1, C1GALT1C1, ZFY, NUMBL, ADNP, LRFN5, MOAP1, SKA1, MIEF1, OGFOD1, ZNF528, RTBDN, SEMA6B, SBK1, ZNF324, MEIOC, TXNDC16, B3GALT5, CDH8, SPRING1, AR, NTS, DCTN5, TRMT61A, WDR76, ZNF793, TTC9, GRIK5, MEAK7, CPT1C, GLCE, DYM, ARHGAP36, DACH1, PNPLA3, RBFOX2, SULF2, MED26, SP6, TMEM132A, PIK3R2, SETBP1, EPN3, REXO5, GINS3, GALR1, SLC27A2, ZNF675, AMFR, ZNF208, TRIB3, OPRL1, TLE5, TBC1D22A, TANGO2, CERK, LMAN1L, NTN4, UBE2L5, IRF2BPL, NXPH4, NPEPPS, SLC39A9, THOP1, EIF3L, VAPA, PNMA6A, PANX2, CCDC92, PLXDC1, CDKL1, SCN2B, ZFP90, NAB2, MYH10, C2CD2L, PEAK1, AIRE, CDT1, UNC79, RPTOR, ARIH1, BBC3, SLC38A6, SNN, SYT5, RASL10A, CPNE6, TLE6, MGAT3, WDR4, CSNK1D, KCNH4, GNB5, NHSL2, UBE2G1, CHRNA4, SKA3, SLC2A3, PRMT1, ESRP2, EPX, ZNF223, PELI3, TRAPPC2, FERRY3, SNAPC2, RCCD1, SIM2, AAGAB, CASK, TIMM50, ZNF843, LRRC37A, AP1M1, MAP2K5, KBTBD7, KRT222, AGAP2, DIRAS1, HDAC5, MEIS3, CCNA1, TIMP2, FARSA, MYBBP1A, TAC3, ALKBH6, SIX4, NEXMIF, FXYD7, TSPAN7, HECTD4, TMED3, NECAB2, MAP3K10, BLOC1S3
Column: elife-70779-fig8-data2.xlsx-Raw_enrichment_results-Unnamed_1009
Caption: of the adjusted p-value of each term. See also Figure 8—source data 1 and **Figure 8—source data 2**  Enrichment results of the genes in the consensus module (colored ‘turquoise’)

Genes (209): EPS15L1, DTX1, DDA1, CSNK2A1, CLTRN, SULT1A1, ZNF878, CFAP410, ZNF526, PRC1, STOML1, ZSCAN5B, THOP1, KREMEN1, SPNS2, ASMT, PRKACA, CPT1C, CLSTN3, PROSER3, NEUROD2, APBA2, MYO5A, GRIA3, ATP2B3, COASY, MMP24OS, BEAN1, DPP3, TIPE1, HCN4, DENND6B, IDH3A, ZNF554, PLEKHD1, SLC9A7, HSPH1, PKD1, MZT1, CBFA2T3, CACNG2, TSPOAP1, RAD51AP1, MPPE1, FADS6, ADAM11, ZNF91, FGF9, HOMER3, PGAP6, C20orf203, KPNB1, CACNB1, NPTXR, MOCS3, MIEF1, EEF1A2, PKNOX1, DESI1, ZNF540, KIF23, DEGS2, PABPC1L2B, CCND2, TTC36, SIN3B, SLC38A6, MGAT3, FOXJ2, TLE5, TTC5, NXPH4, ARHGDIG, ZBTB45, AMDHD1, PNPO, SBF1, NSF, NACC1, FBXL16, RTL8C, HROB, KSR2, THOC5, TCEAL1, KCNB1, ANKRD24, C15orf61, UBR7, BTBD6, GOT2, BAG5, ARK2N, HLCS, NUDT11, AP1B1, MARK4, MEIS3, MARCHF9, CANT1, GGA3, RAB3A, OGFOD1, MAP3K9, KRT81, BAIAP3, ZDHHC15, BLCAP, PJA1, MBTPS1, KPTN, ZNF682, TTPAL, PLA2G15, CACNG7, CELF5, NUMBL, RTL5, TM7SF3, RLIM, HINFP, RTN4R, RUSF1, CLIP3, R3HDM2, GPRASP1, GNA11, NDEL1, TTC9B, TAFA5, CPLX3, NAPG, XYLT2, ALOX15, ALKBH5, BAIAP2, CD6, USP10, ZNF287, MINAR1, AP2A1, SAMM50, BORCS8, CIPC, NAB2, STS, CHP2, SLC16A8, FOXK2, LDAF1, HPRT1, ZNF235, VWA8, ZNF681, CTXN1, WDR4, SLC25A15, MBD2, CCDC47, MC1R, UNC79, KRT23, CDH3, PPP6R1, SLC37A1, MAST1, GPRASP2, MPZL3, PTPRT, REXO1, SLC35E1, DDX3Y, LIPG, KATNAL1, KRT8, RIMS4, ATP1A3, PCP4, TRIM69, RNFT2, ADSL, GABPB1, CACNA1G, FAM110A, CHAC1, OTUB2, ZFP92, NUDT4, FAIM2, ATL1, KCNG2, GPR137C, SELENOV, NPIPA5, CDC50B, DCAF11, NUDT21, GAS7, SKOR1, MDGA2, CRABP1, RAB26, RWDD2B, ARL2BP, CASK, TMEM38A, TXNDC11, LOC102724594, SERINC3
Column: elife-70779-fig8-data2.xlsx-Raw_enrichment_results-Unnamed_1010
Caption: of the adjusted p-value of each term. See also Figure 8—source data 1 and **Figure 8—source data 2**  Enrichment results of the genes in the consensus module (colored ‘turquoise’)

Genes (213): DNAAF2, RBFOX3, CITED1, SCARF2, PLD6, HRK, GNG13, RTF1, KRT18, FZR1, ZNF233, UNC79, PARP2, RSPO4, AP1S2, PVALEF, NIN, ARK2C, ATXN7L3, SHROOM2, CRABP1, EFTUD2, GLTPD2, PNCK, PPP4R4, PGAP3, CRYM, ZNF563, KCNC3, KIRREL2, SCARB1, B4GALNT1, UNKL, SBF1, PDE4C, DEF8, NFE2L1, DDX54, DYRK1A, PKNOX1, TOX2, ZBTB25, PLD3, TTI1, VWCE, STMN3, KRT8, B3GLCT, CBX7, RAB27B, KBTBD6, XIAP, SCO1, ALG12, MIEF2, BORCS8, SYT16, PVALB, SIN3B, GRIK5, ZMYM3, RRP1B, INHBC, WNT3, CHRNA5, USP9Y, NTN4, ZNF570, NIPSNAP1, MED21, OCEL1, MYH10, KRABD5, STAC2, CORO2B, CD276, CELF5, CIC, PGAP6, SORD, GH1, KLF5, KIAA0513, AFG3L2, CYP27B1, RFC5, RAB40B, NECAP1, TRIM37, MPND, TBCD, KLF16, MMP24, TANGO6, GNPNAT1, NUP93, RGS6, IER2, MRPL10, CX3CL1, ULK3, DYRK1B, ELAVL1, RIMS4, ERCC2, UBE2L5, ISLR2, CDK16, KCTD2, SLC7A6, CPAP, KRT17, CACNA1G, SRSF6, CMTM1, CA10, TRPM2, ZC3H7A, ZCCHC3, YWHAB, TNFRSF13C, PPP1R13B, BEX1, CACNA1I, MAPK8IP2, MYBBP1A, NCAN, PIGQ, SLC9A7, LRRC49, SLC25A17, MYO5B, THOC5, NUP50, ZNF556, NXPH4, STS, DGKH, MED26, ELK3, DNMT3B, PDXK, CDH8, MLX, MRTFA, CASKIN1, RACGAP1, VSTM2B, ABCG4, ZNF726, CDC50B, ZNF675, CHMP1B, MAGEE2, JOSD1, TMSB4Y, GMPR2, HSD11B1L, ZCCHC18, FARSA, RBM11, PRKCB, VPS33B, TMEM25, GRIK1, TIGAR, PTGIS, EGLN2, MFSD12, ARNT2, NAPA, RASL10A, ATRX, WARS1, GPRASP2, ZNF778, CCDC177, CACNG8, CRIP2, SERINC3, GTPBP3, SLC8A2, ZDHHC24, SLC66A2, ASB2, ZDHHC22, GSPT2, BRSK1, DMXL2, HSDL1, BMERB1, ATP9A, AP2A1, ADGRL1, FGF13, ARPP19, ZNF667, GALR2, PABPC1L2A, SLC2A14, EIF3C, SKOR1, NALF2, ENTREP2, SCRT2, R3HDM2, GALNT8, RAB26, PABIR2, RAB9B, OGFOD1, GNA11, RGS9
Column: elife-70779-fig8-data2.xlsx-Raw_enrichment_results-Unnamed_1011
Caption: of the adjusted p-value of each term. See also Figure 8—source data 1 and **Figure 8—source data 2**  Enrichment results of the genes in the consensus module (colored ‘turquoise’)

Paper: PMC9005191 (part 92 of 167)
